Paper: PMC3590800
Source: Rummagene, which extracts columns of genes from supplementary tables. Genes are given as human symbols even where the study used another organism, and not in the table's order.

Column: v1.xml-Table_2-Gene
Genes (103): BICD1, SHISA9, BPTF, GRPR, MTAP, C9orf85, TERF1, PSME3, TARS1, G3BP2, RC3H2, ADD2, CACHD1, GNPTAB, DNAH14, NIP7, DDX21, PNO1, RPRM, ESRP1, CCL26, MSH2, CASP3, CDC25A, TMPO, USP44, SEPHS1, POU5F1, JMJD1C, NUP160, MTHFD1L, PPP1R17, CUZD1, MKKS, NANOG, CNOT6, GABRB3, FKBP4, GDF3, MRPS30, FGF2, EXOC2, HSPD1, EMG1, NUDT15, SNURF, PINX1, NLN, SLIRP, DDX18, GAL, SCLY, METTL21A, DDX6, LEFTY2, MYO1E, L1TD1, RPL22L1, CNMD, ZIC3, SMPDL3B, KIF13A, TUBB2B, LEFTY1, MMS22L, RLIM, UNC5D, ARMH3, PMAIP1, BCAT1, NODAL, PHC1, SKIL, CHAC2, RRAS2, RTP1, SLC25A21, GLB1L3, PHAX, LRR1, RRM2, USP45, TXLNG, EIF2AK4, DENR, RAC3, TOMM40, NOCT, EEF1E1, VRTN, MDN1, AKIRIN1, SNX5, CENPN, NOLC1, TIMM8A, FGD6, TFAM, METTL8, DPPA4, RNASEH1, CER1, LARP7
